Paper: PMC7205035 (part 3 of 3)
Gene lists read by software from the paper's tables and supplementary files (Rummagene). Names were converted to human gene symbols, whatever the organism studied; row order is not kept.

Column: fpsyt-11-00080.nxml--Human_Gene
Caption: Other Ca2+-dependent/regulated proteins expressed in oligodendrocyte may include (**Table 1**)  Summary of calcium-dependent/activated proteins that are related to neuropsychiatry in humanCalcium-dependent geneADCY8APEX1ASTN1ATP2B2CABP4CACNA1ACACNA1BCACYBPCADPSCADPS2CALM1CALM2CALM3CAMK2ACAMK4CAMSAP1CAPN2CCL3CDH1CDH2CDH13CDH23CDHR1CHP1CIB1CLN3CPNE1CPNE5CTNNB1C1QADAG1DAXXDLG4DNAJC5DOC2AENO2GRM4GRM7HMGB1HPCAITPR1KCNB1KCNIP3KCNMA1KIF1BLAMA1LIN7ALIN7BLIN7CLRP2LRP6LRRK2MDKMYOCMYO1CMYO1DMYO5AMYO10NCS1NEUROD2NLGN1NPTX2NRXN1NSMFPAFAH1B1PAK1PCDHA4PCDHA7PCDHB6PCDHB8PCDHGA4PCDH8PCDH15PCLOPDYNPICK1PINK1PPP5CPRKCAPRKCGPRKNPRRT2PTK2BRAC3RASGRF1RORARPH3AS100A1S100A4S100A9SHHSLC9A1SMARCA4SNAP25SNAPINSNCGSNTA1SNTB2SPHK1SRCIN1SS18L1STACSTMN2STX1ASV2ASV2CSYN1SYN2SYT1SYT4SYT5SYT7TNRTPM3TRPM7UNC13AVAMP2VLDLRWFS1
Genes (119): ADCY8 APEX1 ASTN1 ATP2B2 C1QA CABP4 CACNA1A CACNA1B CACYBP CADPS CADPS2 CALM1 CALM2 CALM3 CAMK2A CAMK4 CAMSAP1 CAPN2 CCL3 CDH1 CDH13 CDH2 CDH23 CDHR1 CHP1 CIB1 CLN3 CPNE1 CPNE5 CTNNB1 DAG1 DAXX DLG4 DNAJC5 DOC2A ENO2 GRM4 GRM7 HMGB1 HPCA ITPR1 KCNB1 KCNIP3 KCNMA1 KIF1B LAMA1 LIN7A LIN7B LIN7C LRP2 LRP6 LRRK2 MDK MYO10 MYO1C MYO1D MYO5A MYOC NCS1 NEUROD2 NLGN1 NPTX2 NRXN1 NSMF PAFAH1B1 PAK1 PCDH15 PCDH8 PCDHA4 PCDHA7 PCDHB6 PCDHB8 PCDHGA4 PCLO PDYN PICK1 PINK1 PPP5C PRKCA PRKCG PRKN PRRT2 PTK2B RAC3 RASGRF1 RORA RPH3A S100A1 S100A4 S100A9 SHH SLC9A1 SMARCA4 SNAP25 SNAPIN SNCG SNTA1 SNTB2 SPHK1 SRCIN1 SS18L1 STAC STMN2 STX1A SV2A SV2C SYN1 SYN2 SYT1 SYT4 SYT5 SYT7 TNR TPM3 TRPM7 UNC13A VAMP2 VLDLR WFS1
